Paper: PMC8931340
Source: Rummagene, which extracts columns of genes from supplementary tables. Genes are given as human symbols even where the study used another organism, and not in the table's order.

Column: Table2.xlsx-Sheet1-gene_name1
Caption: Click here for additional data file
Genes (19): DHX9, GSDMD, CASP3, APIP, CASP1, NLRP3, CASP4, GSDMC, NLRP9, GSDME, IL1B, GSDMA, AIM2, NAIP, GSDMB, NLRC4, NLRP1, IL18, FOXO3

Column: Table2.xlsx-Sheet1-gene_name2
Caption: Click here for additional data file
Genes (18): CASP4, GSDME, GSDMA, NLRP3, NLRC4, FOXO3, PYCARD, GSDMC, CASP1, DHX9, GSDMD, IL18, NLRP1, NAIP, CASP3, GSDMB, NLRP9, IL1B

Column: Table1.xlsx-PRGs-NAIP
Caption: Click here for additional data file
Genes (19): GSDMD, CASP3, NLRC4, GSDMC, AIM2, PYCARD, NLRP9, IL18, GSDME, GSDMB, NLRP3, NLRP1, IL1B, FOXO3, DHX9, CASP4, APIP, CASP1, GSDMA
